Gene lists read by software from the paper's tables and supplementary files (Rummagene). Names were converted to human gene symbols, whatever the organism studied; row order is not kept.

Genes (5): DDX1, HNRNPU, KPNB1, RANGAP1, VCP
Column: pnas.2416045122.sapp.pdf-0-Unnamed_1

Paper: PMC12088430
